Gene lists read by software from the paper's tables and supplementary files (Rummagene). Names were converted to human gene symbols, whatever the organism studied; row order is not kept.

Genes (24): ADA2 AIRE CARMIL2 CTLA4 CTPS1 FADD FAS FOXP3 IL2RG ITK JAK3 LRBA MEFV MVK NLRP3 OTULIN PRF1 PSTPIP1 SH2D1A STAT3 STXBP2 TNFAIP3 TNFRSF1A ZAP70
Column: NIHMS1823355-supplement-Supplementary_Document_S4.xlsx-result_30_annot_new-Unnamed_8

Genes (64): ACP5 ADA2 ADAM17 AIRE AP1S3 AP3B1 AP3D1 BACH2 CARD14 CARMIL2 CASP10 CASP8 CD27 CD70 COPA CTLA4 CTPS1 FADD FASLG FOXP3 IL10RA IL10RB IL1RN IL2RA IL2RG IL36RN ITCH ITK JAK1 JAK3 LPIN2 LRBA LYST MAGT1 MEFV MVK NFAT5 NLRC4 NLRP1 NLRP3 NOD2 OTULIN PADI4 PEPD PLCG2 POLA1 PRF1 PRKCD PSMB8 PSTPIP1 RAB27A RASGRP1 SH2D1A SH3BP2 SLC29A3 STAT3 STING1 STX11 STXBP2 TNFAIP3 TNFRSF1A TPP2 TREX1 ZAP70
Column: NIHMS1823355-supplement-Supplementary_Document_S3.xlsx-Supplementary_Document_3_new-Unnamed_4
Caption: reannotated diseases, and the list of reannotated terms for each disease is available in **Document S3**

Paper: PMC9346194
